Paper: PMC8477010 (part 3 of 7)
Gene lists read by software from the paper's tables and supplementary files (Rummagene). Names were converted to human gene symbols, whatever the organism studied; row order is not kept.

Column: Table_8.XLSX-Cell-type-specific-Unnamed_21
Genes (29): AKAP10, ALDH7A1, ALPK1, ANGPT4, AP1S1, ARMCX2, ATP2A2, B3GALT2, B4GALT6, CCNB2, CD9, CRHBP, DGKA, DISP2, ECEL1, EPHB6, GAL3ST1, GJA1, LAMP5, MERTK, NALCN, PITPNM2, RASGEF1A, SIRPA, SLC17A6, SLCO1A2, SYNPR, TCF4, YPEL1

Column: Table_8.XLSX-Cell-type-specific-Unnamed_22
Genes (29): ALDOC, ANKRD13A, AP2B1, ARMCX4, ATP2B2, BCAS1, BUB1, CAMK1, CD38, CRTAC1, EPHX4, FAM131A, GJB6, GPR6, KCNC1, KLK6, LY96, MAP3K5, NBEA, NIPAL2, NPAS4, NR4A2, PLEKHG2, PLP1, PPP2R2C, SYT16, TIAM2, TMEM163, TP73

Column: Table_8.XLSX-Cell-type-specific-Unnamed_23
Genes (29): ADRA2A, AK5, ALPK1, ANKRD28, AP3B2, ARHGAP9, ARNT2, ATP6V1D, CALB1, CDC42EP3, CHRNA6, CRACDL, DAAM2, DRD2, ENTPD3, EVI2A, GPR22, HAPLN1, KCNH3, NRXN3, PERP, PRICKLE2, RGS2, SEL1L3, SLCO1C1, SOX1, SRPK3, TNFRSF1A, TTC28

Column: Table_8.XLSX-Cell-type-specific-Unnamed_24
Genes (28): ALCAM, AMER2, ANLN, AR, ARRB1, B4GALT2, CDK5R1, CPM, CRACDL, EIF4EBP1, FA2H, FOXG1, FSTL4, GABRB2, GPR158, KIF11, LYRM9, OMD, POU3F4, RAPGEF4, RFX4, RGS16, SLC12A5, SLITRK1, STRIP2, STT3B, TGM2, TLE2

Column: Table_8.XLSX-Cell-type-specific-Unnamed_25
Genes (28): ABLIM2, AMPD3, ANO10, ARF1, ARX, ATCAY, BSN, CLDN11, CSF1, CSRP1, DCAF6, EGR3, EPHA7, FANCG, GPR37L1, KCNH7, KCNK3, KCTD8, LAMP3, LZTS1, PAPSS2, PRKCG, PROM1, SPARCL1, STK10, STRIP2, TP53I11, YPEL4

Column: Table_8.XLSX-Cell-type-specific-Unnamed_26
Genes (28): AGT, AK5, AMT, ANO4, ARF5, C2CD4C, CALR, CAMK1, DOK5, FGF14, GABRB1, GLS2, ISLR2, MMAA, PBX3, PLA2G4A, POLA1, RAPGEF2, SCN4B, SLC15A2, SLC25A18, SLC7A2, SPX, TINCR, TSPYL2, TTC28, TTYH2, VIP

Column: Table_8.XLSX-Cell-type-specific-Unnamed_27
Genes (29): AGBL4, AP3M1, ARHGAP39, ARHGEF10L, ARHGEF6, ARL4D, B4GALT5, CPNE7, DPYSL3, DUSP3, EHD2, EPHA5, GABRB2, GFOD2, GSN, HAPLN4, KCNQ3, KHDRBS3, MEF2C, MME, NHSL3, P2RX7, PPP1R3C, RIMS1, SYTL5, TF, TMEM38A, TNC, ZNF43

Column: Table_8.XLSX-Cell-type-specific-Unnamed_28
Genes (28): ACSBG1, AP5Z1, ARHGEF28, ASPG, BAIAP2L2, CA10, CABP1, CYP46A1, DUSP1, EEIG1, EPDR1, EPHA3, FAM217B, MINK1, MMP16, NALCN, NXPH4, PRKCQ, RASAL1, SDR42E1, SIAE, SLC7A11, SSTR2, ST3GAL1, ST8SIA2, TLR3, TUBA4A, ZEB2

Column: Table_8.XLSX-Cell-type-specific-Unnamed_29
Genes (29): ACOT11, AKNA, APLP1, ARHGEF9, ATL2, BAIAP3, CACNA1A, DLGAP2, DUSP4, DYNC2I2, FLRT2, GPR155, HSPB8, KCNAB1, KIF5A, MYL9, NINJ2, NT5C1A, PCSK2, PSMG1, PTPRO, SEMA3D, SLA, SLC11A1, SLC35F3, TAX1BP3, VAV2, VWC2, ZBTB47

Column: Table_8.XLSX-Cell-type-specific-Unnamed_30
Genes (28): APOD, ARL15, ATOH8, ATP1A2, CACNA1I, CCL2, CDK18, CTSB, DPP10, EPHA5, GALNT6, GPRIN3, HROB, KNL1, NPTN, PLP1, PRDM8, PTPRE, PTPRR, RNF144B, S100A16, SGTB, SLC17A6, SNAP25, SOX11, ST3GAL1, TMEM45A, VAMP1

Column: Table_8.XLSX-Cell-type-specific-Unnamed_31
Genes (29): APOE, ARFGAP3, ARID5A, ARL4D, ARPC2, BAALC, BCAT1, BMPR1B, CACNB3, CCDC107, CHN1, CLDN11, DMTN, HSPA2, IL17RD, LRRTM2, MAPK8IP1, MLIP, NDRG4, PDLIM2, POLD1, RGCC, RNLS, SCG2, SH3BP5, SV2B, TRAF5, TSHZ3, TSPYL2

Column: Table_8.XLSX-Cell-type-specific-Unnamed_32
Genes (29): ABRACL, ARHGAP23, ARHGAP32, ARSJ, BEAN1, BMP7, CADM3, CXCL14, CYB561, DAAM2, FLRT2, FOXJ2, GLDN, GPR158, HK3, KCNIP2, LTBR, N4BP2, NELL2, NPTN, PGM2L1, PITPNM3, PRODH, RFFL, SCRG1, SERTM1, TAPBP, TTK, ZFHX3

Column: Table_8.XLSX-Cell-type-specific-Unnamed_33
Genes (28): ADAMTS4, ARHGEF10, ASAP2, BLCAP, BMPR1A, CALML3, CDC20, CX3CL1, EPB41L4B, FMOD, GABRA4, GLI3, GPR17, HNMT, KCNK1, LMO3, NALCN, NDRG2, P2RX7, PDE4D, PHYHIP, PLCXD3, RNF122, SCN7A, SEMA3C, SLA, SLCO5A1, VAX1

Column: Table_8.XLSX-Cell-type-specific-Unnamed_34
Genes (29): ARL2, ASPHD2, ATCAY, BMP3, BMPR1B, CAMK2N1, CD24, CDKL5, CHRM3, COX6B1, CPT1A, CSRP1, DLX1, EFNB1, GABRA1, HAPLN2, ISLR2, NALCN, NEUROD2, OGN, PAQR8, PTPN3, RCAN3, SLC7A14, SOX1, SPOCK3, STEAP2, TMEM47, YWHAH

Column: Table_8.XLSX-Cell-type-specific-Unnamed_35
Genes (29): ABTB3, ADHFE1, ARHGDIG, ARRDC3, B3GAT1, CABP1, CAMKK2, CAPN2, CCDC14, CLDN9, CYRIA, DLX1, ENTPD3, FGF1, GJB1, HDAC11, IL1R1, KCNC4, KIF20A, LRRC4C, LRRTM4, NAPA, NEDD9, NHERF1, PRDM10, QTMAN, SLC12A5, TSPAN7, VSNL1

Column: Table_8.XLSX-Cell-type-specific-Unnamed_36
Genes (28): ARSG, B4GALNT1, BTBD2, CA10, CA5B, CBX7, COPZ2, CTH, DCAF6, EDIL3, ENC1, FBXO5, HYCC1, LAMC2, LDAF1, LGI3, LYRM9, MAP1LC3A, NALCN, NOL4, RGS4, RPH3A, RUNX3, SFT2D1, SLC7A10, SYT4, WSCD2, ZNF711

Column: Table_8.XLSX-Cell-type-specific-Unnamed_37
Genes (29): ALDH5A1, ASAH2B, ATP13A4, BAG4, C1QL1, CA8, CCKBR, CCN2, CTSK, DUSP3, EFNA5, FARP1, GAP43, GAREM1, GRIK2, IRAG2, LGI3, MAP1A, MBP, MSI1, NEUROG2, NKAIN2, NRG3, NTSR2, PLD5, SGPP2, SMOC2, SPOCK2, ZBTB7A

Column: Table_8.XLSX-Cell-type-specific-Unnamed_38
Genes (29): AGPAT1, ASPA, ATP1A2, BCR, CACNG5, CBR3, CDH18, CELF1, CYBRD1, DAAM2, DGKB, DLX2, FOXG1, GRM1, L3MBTL3, LDB1, MMP16, MRAP2, NKX6-2, PLEC, RPH3A, SCN2A, SLC1A2, SLC7A10, SLIT1, SYNPR, TRHDE, TSPAN6, TUBA8

Column: Table_8.XLSX-Cell-type-specific-Unnamed_39
Genes (29): ATAT1, BHLHE22, CALB2, CCDC8, CECR2, CHRM4, CX3CL1, FAT4, FBXO25, GPR155, ICAM5, KIF26A, LRRTM4, LYVE1, MAP7, MDGA2, MLC1, PCBD1, PRUNE2, RAB27B, RAPGEF4, REPS2, SH3TC2, SOX10, STX1A, THBD, TRIP13, VCAM1, ZWILCH

Column: Table_8.XLSX-Cell-type-specific-Unnamed_40
Genes (29): ABLIM3, ADCY2, ADSS1, AIM2, ANXA4, ATP10B, BRD9, CALCA, CHL1, CHPF, CHRDL1, CISH, ENPP5, FGFR3, GALNT9, GJB1, GRAMD2B, HTR2A, KCNF1, LAMB1, LRRC27, MAP7, ME1, PBX1, SKA3, SLC35D4, SOX6, SPOCK2, SRXN1

Column: Table_8.XLSX-Cell-type-specific-Unnamed_41
Genes (28): AFDN, ANKRD50, ARHGAP26, ATP11A, BCL11A, CAMK2D, CCDC80, CCK, CHST11, CMPK2, FOXM1, GJE1, GLRA3, HTR7, HTRA1, KCNH1, KHDRBS3, MUC1, NGFR, NOS1, PLEKHB1, POPDC1, PRDM2, RAPGEFL1, SPARCL1, TM4SF1, TSPAN7, TUBA8

Column: Table_8.XLSX-Cell-type-specific-Unnamed_42
Genes (29): ATP1B3, C2CD2L, CCNH, CENPO, CHGB, CHN1, CHST2, CNR1, CNTNAP5, CYRIA, DGKA, ENOX1, ENTPD2, F3, GPR21, GPRC5B, HLF, LGALS1, MAGEL2, NBEA, NIPAL3, PBX1, PRR18, PTPRE, RASSF4, SGTB, SLC45A3, SNAPC2, VGF

Column: Table_8.XLSX-Cell-type-specific-Unnamed_43
Genes (27): ANLN, B3GALT5, C2CD4A, CDH7, CKB, COBL, CYBRD1, DACT1, E2F2, FGD1, ISLR2, KCNIP4, LAMP2, MYCN, NHSL3, NRIP3, PACSIN1, PBK, PFDN1, SCN2B, SEZ6L2, SFXN5, SLC12A5, TESC, TMBIM1, TMEM130, VAMP5

Column: Table_8.XLSX-Cell-type-specific-Unnamed_44
Genes (29): ARHGAP10, B3GNT9, CACNA1E, CAMK4, CDS2, CLDN10, CLU, COL5A1, CTTNBP2, GABRB3, GAP43, GRM2, GSN, HPRT1, KANK2, KCNA1, KCNE5, MAML3, MEX3B, NXN, P2RY1, PPM1J, PPP2R2B, RASD2, SGCD, SIK3, ST6GALNAC6, TNNI1, TUBA4A

Column: Table_8.XLSX-Cell-type-specific-Unnamed_45
Genes (29): AFAP1, ASPH, BCAP31, C10orf90, CACNG8, CELF6, CLYBL, COL6A1, CRABP1, CX3CL1, DLGAP2, FAM20A, GOT1, GRIK1, HLA-E, HS3ST4, IL1RAPL2, NFIB, NTS, PACSIN1, PIM1, PLLP, PRR11, RAP1GAP, RAP2A, RAPGEFL1, RASGEF1A, RASSF4, ZNF277

Column: Table_8.XLSX-Cell-type-specific-Unnamed_46
Genes (29): ADAM22, ATAT1, BET1, CADM2, CD9, CIB2, CMBL, CMTM4, CORO2A, CRY1, CYP27A1, CYP46A1, DOK5, FAM222A, INSL3, KCNAB2, KIAA0040, LHX6, NFIB, POLE2, QTMAN, SEMA4D, SGPP2, SLC4A3, SLC6A7, SYNJ1, TNC, TOM1, TPPP3

Column: Table_8.XLSX-Cell-type-specific-Unnamed_47
Genes (29): ACSL6, BFSP2, CAMSAP3, CCL20, CCNG2, CD14, CIDEA, CPA2, EPB41L2, FHOD1, FRMD3, HECW1, ICA1L, KNDC1, LGI1, MBP, MICAL2, NAT8, NIPAL2, NKX6-2, PDE4D, PELI1, PPP2R5B, SETBP1, SGPP2, SKAP2, SLC6A1, TEAD2, TLCD1

Column: Table_8.XLSX-Cell-type-specific-Unnamed_48
Genes (29): ARID5B, BPGM, CAMTA2, CBS, CILP2, CMKLR2, CMYA5, CPNE9, DGKG, DOCK10, HEPACAM, LINGO1, MYO5B, NREP, NRIP2, PAPPA2, PARP16, PLK1, PLXNB3, PRKCB, SASH1, SCG2, SLA, SLC35F3, SYT9, TMBIM1, TMEM38A, TOLLIP, TP53I11

Column: Table_8.XLSX-Cell-type-specific-Unnamed_49
Genes (28): ADCY2, ADCY8, ALKBH6, AMPD3, BTBD16, CASD1, CDK5R2, CLNK, CNTFR, CRHR1, CXXC4, DPP4, FAM110B, GK, GOT1, HES6, IGSF9, INAVA, MT3, NELL1, PACSIN1, PAQR6, PBXIP1, RAB40B, RAP2A, SCN3A, SERPINB1, SYNPR

Column: Table_8.XLSX-Cell-type-specific-Unnamed_50
Genes (28): BTC, BUB1B, CHD5, CHRM4, CHRNA2, CNDP1, COL16A1, CPEB1, CRMP1, CST6, CYP46A1, DIRAS3, EPHX4, GJB6, GRIN2C, GRM2, KIAA1958, LRCH1, MAGI3, MCUB, NACC2, NEFM, NFIB, OGDHL, PITPNM3, SEMA3C, SERPINE2, SKAP2

Column: Table_8.XLSX-Cell-type-specific-Unnamed_51
Genes (29): ADHFE1, ARL4D, BACH2, CA2, CACNA2D4, CCDC112, CDK2, CHN2, CNR1, COBL, CRY2, CUX1, CYP46A1, DKK1, DPF3, EMCN, FBXO2, KCND1, KLHL3, LIMCH1, RAPGEF4, RARB, RELL2, S100B, SHISA2, SOX1, SPRYD3, SYN1, TTR

Column: Table_8.XLSX-Cell-type-specific-Unnamed_52
Genes (28): AGT, CA2, CDH8, CEND1, CEP135, CHRM4, CNTN5, CSPG5, CWH43, DACT1, DLX2, DUSP9, GPR22, GRIN3A, IL1RAP, KCNG3, MCU, ME1, MFAP3L, NTSR1, OSBPL1A, SIRT2, SLC32A1, SLC35D2, SP100, TOX, TPPP, TROAP

Column: Table_8.XLSX-Cell-type-specific-Unnamed_53
Genes (28): BDNF, CATSPER2, CCDC32, CCNDBP1, CCR2, CNTNAP3, CTH, CYP26B1, EGR3, ENPP5, FAT2, GLDC, LBR, LCORL, NAPB, OSBPL10, P2RY14, POU3F2, RGS5, RORA, SERTAD4, SHISA4, SLC12A5, ST18, SV2B, SYN1, TIAM1, UNC5D

Column: Table_8.XLSX-Cell-type-specific-Unnamed_54
Genes (28): ARL6IP6, ATP1A1, CBLB, CCDC28B, CCDC85B, CCDC88C, COL19A1, CTNNBIP1, DCC, ENO2, GAP43, GOT1, KIAA1549L, LMO3, MAOA, MYO1D, NDFIP2, NNAT, PAQR6, PPP2R2C, PRELP, PYGM, RERG, RSAD2, SLC7A2, ST6GALNAC6, SUOX, TMEM74

Column: Table_8.XLSX-Cell-type-specific-Unnamed_55
Genes (29): ABCG4, BACH2, CCDC88C, CCNJL, COL25A1, CPOX, CYP2J2, DACT2, DTNA, E2F5, FSTL4, FZR1, GJA1, GLRA3, GRIN2B, IL13RA1, LGI3, LPAR1, OXR1, P4HA2, PCDHGC5, PEX5L, PLEKHA7, RASD2, RGS6, RIMS2, SOX6, TRHDE, TSKU

Column: Table_8.XLSX-Cell-type-specific-Unnamed_56
Genes (29): ALDH2, ANKRD40, B3GNT5, CACNA1E, CAMK2B, CCL8, CCNYL1, COL26A1, CYP4V2, DKKL1, FAIM2, HCRTR2, LGI3, MCF2, NOCT, NPTN, PDK4, PLPP2, PPFIA2, RIN2, SCN5A, SERPINI1, SHB, SRPX2, TPD52L1, TSKU, WIF1, ZCCHC24, ZFPM2

Column: Table_8.XLSX-Cell-type-specific-Unnamed_57
Genes (29): ACSL6, AQP4, CCP110, CDC25B, CDK4, CNP, COPRS, CYP7B1, DOC2A, DPF1, EGFR, EPHA7, GPR161, GRM2, HSPB3, IGFBP4, IPO13, KNDC1, LRP12, LZTS1, MC4R, OXR1, PADI2, PENK, PMP22, RUBCNL, SEC14L2, SGPP2, SOX8

Column: Table_8.XLSX-Cell-type-specific-Unnamed_58
Genes (29): BHLHE41, C1QB, CABP1, CACNB3, CDC37L1, CDC40, CRABP1, DOCK3, EIF3D, EPB41L4B, GFAP, HSPB8, KCNA5, KIAA1755, LGR4, NDRG4, PKNOX2, PLK4, RGS4, SDC2, SETBP1, SEZ6, SLC7A4, SOX9, SYT12, TMEM132D, UNC5B, ZCCHC14, ZNF488

Column: Table_8.XLSX-Cell-type-specific-Unnamed_59
Genes (29): ABCA2, ACSL6, ANTXR2, ARHGAP20, BEND4, CDC42EP2, CDK17, CLDN10, CMTM4, CNDP1, CNTN6, CRHBP, DBX2, DDC, DRD1, DTL, FAM81A, HYCC1, IRF4, LPL, ME1, MMP16, OXR1, PLSCR1, PPP2R2C, RRAGD, S100B, SLC9A9, TUBA8

Column: Table_8.XLSX-Cell-type-specific-Unnamed_60
Genes (29): A2M, ALDOC, ARAP2, ARL10, CACNA1B, CCL17, CDK18, CDS1, CELF6, COLEC12, CUL7, DHRS4, EHD3, EPOP, FGF1, GPD1L, LHPP, LRRC7, PLCD4, PMFBP1, PPP2R3A, RACGAP1, RPH3A, STK32C, STPG1, TRIM59, UBTD2, VAV2, ZMAT3

Column: Table_8.XLSX-Cell-type-specific-Unnamed_61
Genes (29): CAMK1G, CDR2L, CELF1, CHD3, CNTNAP1, CUBN, DHRS7, DTNA, E2F1, HECTD3, ID4, ITGA3, KCNC2, LATS1, LPCAT4, NFRKB, NR3C1, PHLDB1, PLK2, RB1CC1, RFX3, RTL8B, SELENOP, SGK2, SLC39A12, SLC9A9, SPSB4, SYNPR, TOLLIP

Column: Table_8.XLSX-Cell-type-specific-Unnamed_62
Genes (29): A2M, AFAP1, BFSP2, CELSR2, CENPM, CENPQ, CNTNAP1, CYGB, DCHS1, DTNA, EDNRB, EMX1, FMO1, HERC6, HHIP, KCNJ10, KCTD2, MMS22L, NACC2, NDRG4, NR4A3, OSBPL6, PTPRN, RUNX1, SEMA3A, SLC22A17, TTC9, TTLL12, VPS26C

Column: Table_8.XLSX-Cell-type-specific-Unnamed_63
Genes (28): ADD2, BMP4, CARHSP1, CCN1, CEP72, CHD3, DCAF7, DOCK10, DTNA, EMP2, EPHA8, GABRA1, GABRG1, HLF, HTRA1, L1CAM, LGALSL, LGI3, LRRC8B, NAPB, OXCT1, PRRX1, RAD54L, RAPGEF4, RET, RTKN2, SLC4A4, TET2

Column: Table_8.XLSX-Cell-type-specific-Unnamed_64
Genes (29): CA11, CDCA7, CENPU, CEP97, CHRD, CHST10, CLSTN2, COL9A1, DIRAS1, DTX1, ERC2, ETNPPL, FOXN3, GAD1, GPR21, GRIK3, LONRF3, MAPK4, MATN1, PAPSS2, PIM2, PTPRN, RANBP3L, RCAN2, SLC12A5, SLC22A17, TAB2, TAC3, TLE3

Column: Table_8.XLSX-Cell-type-specific-Unnamed_65
Genes (28): ABRACL, BCAS1, C3AR1, CERCAM, CHRM5, DLAT, DZIP1L, EVI5, FGF1, GLS2, GRIA3, HTRA1, INTS7, ITPR2, KCNA6, KIF13B, KIRREL1, KNTC1, NAPB, OGDHL, PAXIP1, PITPNM3, PLP1, PTPN7, SIDT1, SNCA, TMEFF2, ZBTB16

Column: Table_8.XLSX-Cell-type-specific-Unnamed_66
Genes (29): ADHFE1, AIFM3, ANO3, CD9, CERS2, CHST15, COL22A1, CYB561, DLEU7, ELMO2, EXPH5, FBXL16, GINS2, GNB4, GNG3, IL6, KCNK9, MGST1, PLK2, RNF122, SCG2, SLC35F2, SOX4, SPX, SYT2, TFPT, TUBA4A, TYROBP, ZEB2

Column: Table_8.XLSX-Cell-type-specific-Unnamed_67
Genes (28): ADAM22, ARHGAP26, ARHGEF4, ATP8B1, CDC42EP3, CFL2, CHST1, CILK1, CPXM2, CYP46A1, DLX1, DOCK5, ELOVL2, ERC2, FAM171A2, FBP2, FRMD3, GPRIN1, HPCA, MAOB, PJA1, PLLP, RFC5, THRSP, TMEM130, TMEM176B, USP3, WWTR1

Column: Table_8.XLSX-Cell-type-specific-Unnamed_68
Genes (29): ADAP1, ARPC1B, ASPM, C16orf89, CACNA1G, CEP170B, CHADL, CLCNKA, CLMN, CNKSR2, CTTNBP2, DLX2, DUSP26, EPB41L5, FAP, GLP1R, GLT1D1, HSD11B1, ING2, KCNH5, KIF21B, KRT222, MFAP3L, NSRP1, SLC1A2, SLC22A17, SOX4, TAPBP, TMEM108

Column: Table_8.XLSX-Cell-type-specific-Unnamed_69
Genes (29): ABCA9, ABTB1, ARF3, BCL9, CAMK4, CDK5R1, CHDH, CPNE6, DLX6, EPHX2, FBXL2, GABRA4, GRIA3, GRIA4, KSR2, LGI4, MCM4, NEDD4L, NFASC, POLA2, PRKCD, RAP2A, SEZ6L, SPARCL1, TMT1A, TPRG1L, TSPAN9, TUBA4A, UNC13A

Column: Table_8.XLSX-Cell-type-specific-Unnamed_70
Genes (29): C1QTNF4, CA2, CCND2, CHN2, CNTN1, CPSF2, DNAJC12, ENTPD3, EXOC3L4, FHOD3, GNPTG, GPD1L, GRIN2D, GRK5, ITGB5, LRCH2, NEIL3, PINK1, PRUNE2, PTOV1, REM2, SCG2, SIAE, SKAP2, SNTA1, SSBP2, TNFRSF1B, TRIO, TSPAN7

Column: Table_8.XLSX-Cell-type-specific-Unnamed_71
Genes (29): AIFM3, BCAS1, CBLN1, CD55, CHST3, CLDN14, CLSTN3, CPT1C, DNAJC27, DPP4, EYA1, FAM110A, FNDC9, GPR83, HUWE1, LRRC27, MAPK13, NKAIN1, NRG4, PAQR6, RANBP3L, RCBTB2, RPAIN, RYR2, SCN2B, SLITRK1, TACC1, TAMALIN, WDR62

Column: Table_8.XLSX-Cell-type-specific-Unnamed_72
Genes (29): AFF4, ATP13A2, ATP1A2, AXL, CENPV, CLASRP, CRYM, DNAJC5, ELL2, FABP7, FDXACB1, FOXP2, GRK3, LRRK1, MAP3K5, PAK5, PDGFC, PTPN6, RHOV, SEMA3B, SHISA4, SIRPA, SLC12A2, SLC46A3, SMO, TAF5, TRERF1, USP49, ZNF483

Column: Table_8.XLSX-Cell-type-specific-Unnamed_73
Genes (29): ADORA2B, AGT, ARPC1B, BMP3, CAMK2A, CDC42EP3, CLDN11, CSMD1, DGKB, DHRS11, DNAJC6, EFNA3, FAM107A, FRZB, GFRA2, GPR26, IQGAP2, JAZF1, KIF24, LIMS2, MCM7, MTSS1, NDRG4, NRSN1, PLD1, RPRM, SSBP1, TP53INP2, TUBA4A

Column: Table_8.XLSX-Cell-type-specific-Unnamed_74
Genes (28): ABCA8, ACVR2A, CA7, CBR3, CLGN, CSRNP3, CSTF3, CTSB, DNM3, EEF1A2, FAM161B, FBLN1, FBXL16, FST, GINS1, GPAT4, GPRASP1, HLF, HOOK1, HS6ST2, MAPK13, ME1, NLGN1, TLE6, TMEM182, TRHDE, VAMP8, ZBED4

Column: Table_8.XLSX-Cell-type-specific-Unnamed_75
Genes (28): ARHGAP20, ARHGAP26, CD4, CNP, CTNND2, DBN1, DCT, DPYSL4, ELF4, EPHX2, EZH2, FAM181A, FSTL4, GRP, ITPR1, KLK6, MEIS2, MID2, MT3, MTCL2, MYT1L, PDZRN3, PLCD3, PRKCB, RPH3A, SLC31A2, YJEFN3, ZNF277

Column: Table_8.XLSX-Cell-type-specific-Unnamed_76
Genes (29): ALOX5AP, ARG2, CNTN2, CYS1, DPYSL5, EDNRB, FAM184A, GABBR2, GRIK3, GRIN2B, HHIP, KAT2B, KIF3C, MAP2K4, MYCN, NDFIP1, NOP2, NPTXR, RASGRP3, SCTR, SERPINE2, SLC27A1, SLC33A2, SOSTDC1, SPARCL1, TET1, TPPP3, ZCCHC24, ZDHHC23

Column: Table_8.XLSX-Cell-type-specific-Unnamed_77
Genes (28): ALS2, ASPN, BRINP2, BZW2, CACNB4, COMMD6, CTSA, DYNLL2, EPHB2, FAM184B, GALT, KCNA1, KCNJ4, KIAA1549, KIF15, MYCN, NCEH1, NEBL, NIPAL3, PBX1, PELI3, PLXDC1, PON2, SCARA3, SCOC, SIAE, STX1A, TH

Column: Table_8.XLSX-Cell-type-specific-Unnamed_78
Genes (28): ABTB3, CAMK2A, CD74, COMMD9, ECE2, EPDR1, GASK1A, GCGR, GDPD5, GRPR, HTR4, KCNQ2, LIN7C, OAF, PER3, PRDM8, PTGIS, PTPRU, RRM1, SCN8A, SLC12A2, SLC44A5, SORCS2, TCF4, TMEM255A, TMEM63A, TPK1, ZNF483

Column: Table_8.XLSX-Cell-type-specific-Unnamed_79
Genes (28): APOD, BACE2, BCL11A, CA11, CALB1, CLSTN3, CPD, DAGLA, EEPD1, FBXO2, GFRA2, GLUL, GRIK4, LAMC2, LMO4, LRGUK, MYBL2, NNT, NR2E1, OSTF1, PLPP5, POPDC3, PRXL2A, RAB42, SATB2, SIRPA, SLC7A8, TMEM266

Column: Table_8.XLSX-Cell-type-specific-Unnamed_80
Genes (29): B2M, CPOX, DAPK1, DCLK1, DDX52, DNAJC12, EGLN3, ELAVL2, FARP1, FBXW7, GALNT18, GOLGA7B, HLF, HTATIP2, IL17RD, INPP5J, KRTCAP3, L1CAM, MFAP3L, MRAP2, PDLIM4, PTPRO, RASGRF2, SCN2B, SLC31A2, SOWAHA, SOX12, TAGLN, TMEM141

Column: Table_8.XLSX-Cell-type-specific-Unnamed_81
Genes (29): AARS1, ABCA5, ASXL1, C1QC, CREB3L2, CRH, DCAKD, DLGAP5, EIF4A2, FBRSL1, GM2A, GP1BB, HLA-E, ITPR1, JOSD2, MAMDC2, MBP, MFAP3L, NALF2, NCF4, NCKAP5, NPTX1, PCDH7, POC1A, PPARGC1A, PRKAR2B, THY1, TPPP3, TRIM36

Column: Table_8.XLSX-Cell-type-specific-Unnamed_82
Genes (28): ARHGAP28, ATP5MG, B3GALT1, BCL9, CA11, CD38, CRYAB, CTSD, DBN1, DCBLD1, ELAVL2, FBXO2, FXYD5, GAS2L1, GPR153, PAQR8, PKP4, PLSCR4, PYGM, R3HDM1, RAB3C, SCN1A, SERTM1, SST, TACR1, TMEM163, TRIM67, ZBTB8A

Column: Table_8.XLSX-Cell-type-specific-Unnamed_83
Genes (28): ARHGAP33, ATP1B1, ATRNL1, BRWD3, CBX6, CCDC71L, CTPS1, DCLK2, ELFN1, ENO2, FGFBP3, GLRA1, GPR26, JADE2, LBH, LRIG1, MITF, MPZL2, NEUROD2, PITPNM2, PPP4R4, PRKCB, RBM25, SHISA4, SIRPA, SLC44A1, TPPP3, ZWILCH

Column: Table_8.XLSX-Cell-type-specific-Unnamed_84
Genes (28): AMPD3, APLP2, B2M, CALN1, CCDC88A, CYB5R2, CYP27A1, DCN, DYNLT3, ELL2, ELMO1, FHIT, GPR37, GPR88, KCNH7, KIF4A, LRP5, PRDM16, PYGO1, RAPH1, S100A8, SLC2A13, SLC44A5, SLC7A14, SLCO2B1, TLR4, TMEM59L, UNC80

Column: Table_8.XLSX-Cell-type-specific-Unnamed_85
Genes (28): AACS, AFDN, ANKRD29, CYP2J2, DAAM1, DEPDC7, ELOVL4, ENOX1, FMN2, GRIK3, GRIK5, IRAG2, ITGB2, KAT2B, KCNAB2, KIF23, PLP1, PLS3, SERTAD4, SLC6A1, SSTR1, SYT3, TACC1, THRB, TNFAIP8, TOM1L2, TSTD2, ZBTB18

Column: Table_8.XLSX-Cell-type-specific-Unnamed_86
Genes (27): APBA1, ARAP2, BMF, CDS1, CUL7, CYP3A5, DIAPH3, EMC9, FREM2, GDPD2, GPD1L, GRIN2A, GRM2, ITGA8, KCNIP4, KCNV1, KIF5A, LINGO2, MAP6D1, PIK3R2, PSAP, REPS2, SLC13A5, ST8SIA4, TACC1, TUBG2, XPR1

Column: Table_8.XLSX-Cell-type-specific-Unnamed_87
Genes (27): AK5, ATP1A3, C21orf91, CACNA1G, CNIH3, CSGALNACT1, DIO3, EME2, FCGR3A, FRMPD1, GRM8, HAGH, LRRC3B, MAP6D1, MGAT4A, MYBPC1, PHKG1, PLLP, PLP1, POLR3A, PTPRC, RIT2, SASH1, SNAI2, SYP, TOM1L2, ZBTB2

Column: Table_8.XLSX-Cell-type-specific-Unnamed_88
Genes (26): AK5, ALDH1A1, ATP1B2, BDH1, BMAL1, BRMS1L, C10orf90, CEMIP2, DLGAP4, ENTPD3, FZD10, GRID2, GSG1L, HIVEP1, HMGB3, KAT6B, MBNL2, MPO, NIPAL3, RGS20, SELENOP, SEMA3C, SLC17A7, TMEM38A, WIPF1, YEATS2

Column: Table_8.XLSX-Cell-type-specific-Unnamed_89
Genes (26): ABCD2, ANKRD45, AP2A2, ARL10, COBL, CST3, CYP2J2, DBNDD2, DOC2B, EML2, EPB41L1, F2R, FBXL16, FZD8, HS3ST2, ILF2, ITIH5, KCNIP3, LPIN1, LRP12, NAP1L2, NME5, POLR1D, QTMAN, SEC14L2, SLC7A14

Column: Table_8.XLSX-Cell-type-specific-Unnamed_90
Genes (27): CDH6, CHRM2, CNTNAP1, DCPS, DOC2A, DOCK4, EVL, FAM117B, FDXACB1, FZD7, FZD9, GPR155, HBQ1, KLHL35, LHPP, LRRC42, MYOC, NPC2, P2RY6, PPP1R16B, RASL11B, RBMS3, SCN1A, SPOCK3, TPPP, ZBTB4, ZNF483

Column: Table_8.XLSX-Cell-type-specific-Unnamed_91
Genes (26): ACSBG1, ANXA11, ASPA, C4B, CHRNA4, CORO1A, DDIT4, DNAJB5, DPF1, ETS2, FAIM2, GABRG1, HKDC1, HTR6, KBTBD3, LCAT, MAP1A, MED13L, MT3, NIPAL2, PAK3, PYGM, SCUBE1, SGPP2, USP6NL, ZBTB16

Column: Table_8.XLSX-Cell-type-specific-Unnamed_92
Genes (24): CALCRL, CDH11, CNTN1, CNTNAP1, COBL, DBNDD2, DDRGK1, DPYD, FAM20C, GABRB2, HES5, HS3ST2, KDM2B, LAMP1, MED13L, NR3C1, OGFRL1, OTUD7B, POC1B-GALNT4, POLR3A, RRP1B, TRHR, WASF1, ZMAT3

Column: Table_8.XLSX-Cell-type-specific-Unnamed_93
Genes (24): ATP6AP1, BBOX1, CACNA1G, COPS7A, DDX21, DRD5, EML1, FAM216A, GFAP, GNG4, GNG7, GPR158, HTR1F, MAP2, PLSCR4, PNPO, SDC4, SLC32A1, SLC35F2, SNX7, SORT1, SS18L2, TGFBI, TMEM130

Column: Table_8.XLSX-Cell-type-specific-Unnamed_94
Genes (24): ANKRD44, CA2, CALB1, CPQ, DEGS1, DSCAML1, FAM117B, GCLC, GLDC, GNG2, HLF, HTR2A, IRF8, KLF9, MINDY2, NEDD4L, RAP1A, RPS6KA6, RTN4RL1, SLC4A4, STK17B, SUMO3, TAPBP, UNC80

Column: Table_8.XLSX-Cell-type-specific-Unnamed_95
Genes (23): ARAP2, CEMIP, CHEK2, COA7, DEPDC1B, DGKB, DPF1, DTNBP1, FGF11, FGFBP3, GLI2, GLTP, IGSF21, MAPK4, MRO, NSD1, R3HDM2, RETSAT, RNF128, SRC, SYNGR3, SYT4, ZNF385B

Column: Table_8.XLSX-Cell-type-specific-Unnamed_96
Genes (19): CHST10, COLGALT2, DESI1, DTWD1, ELOVL1, EMX2, FGF18, GLUD2, IGSF9, IL10RA, LDB2, MAPK10, NCALD, PARP6, PBXIP1, RASGEF1A, SFMBT1, SPRYD3, TSPYL2

Column: Table_8.XLSX-Cell-type-specific-Unnamed_97
Genes (17): AAK1, AGT, ARSG, BRD1, CSRP1, DHCR24, DUSP4, FLNC, FLOT1, GDAP1L1, GM2A, GRIA4, HEPACAM, IL12A, IL33, SPTB, ST6GAL1

Column: Table_8.XLSX-Cell-type-specific-Unnamed_98
Genes (11): CXCL12, DIABLO, EFCAB6, FLRT3, GPAM, IL1RAPL1, RBPMS2, RHOG, RYR2, SCG2, SLC4A4

Column: Table_8.XLSX-Cell-type-specific-Unnamed_99
Genes (11): DIP2A, EFR3A, ELL2, FBXO2, FOXRED2, GPC6, IL1RAPL2, RFPL1, SLC13A3, SLC7A8, STEAP2

Column: Table_8.XLSX-Cell-type-specific-Unnamed_100
Genes (9): ATP10B, ATP2B4, DIXDC1, EID1, FRMD7, GUCY2D, ILDR2, NTNG1, TFCP2L1

Column: Table_8.XLSX-Cell-type-specific-Unnamed_101
Genes (9): ARHGEF10, COL1A2, DNAJB2, ELK1, ERC2, FSTL5, GK, ISLR2, PLA2G3

Column: Table_8.XLSX-Cell-type-specific-Unnamed_102
Genes (8): APOD, CCL7, DNAJC24, EPHA6, GYS1, JOSD1, SERPINI1, SULT1A3

Column: Table_8.XLSX-Cell-type-specific-Unnamed_103
Genes (9): CAMKV, DPY19L1, EPHB2, GAD1, GPX2, HADHB, ID3, KAZALD1, SH3GL3

Column: Table_8.XLSX-Cell-type-specific-Unnamed_104
Genes (9): BAALC, DUSP15, ETV1, FXYD7, GAD2, HDAC8, KCNH1, SRPX2, WDR26

Column: Table_8.XLSX-Cell-type-specific-Unnamed_105
Genes (9): CASTOR2, CDK5R1, CLGN, EGFL6, EVC2, GNS, HEPH, KCNH4, KIAA1958

Column: Table_8.XLSX-Cell-type-specific-Unnamed_106
Genes (9): ACSS1, EBP, FAAH, GFPT2, HEY1, KCNH5, MT1G, RTKN, SEMA3C

Column: Table_8.XLSX-Cell-type-specific-Unnamed_107
Genes (9): EEF1D, GAMT, GIPC2, HIF3A, KCNH7, MYOM3, RAMAC, S100B, SLC4A10

Column: Table_8.XLSX-Cell-type-specific-Unnamed_108
Genes (9): APOE, C1QTNF12, EFCAB14, GLDN, H2BC5, KCNJ11, MAGEA8, NKX2-2, PNMA2

Column: Table_8.XLSX-Cell-type-specific-Unnamed_109
Genes (9): DHCR24, EFNB3, GNAS, HSD11B1, KCNJ9, MIMS2, RSPO1, SEMA5A, ZNF804A

Column: Table_8.XLSX-Cell-type-specific-Unnamed_110
Genes (9): ELOVL1, GNG4, HSDL2, KCNK4, NPTXR, PCDH9, SELENBP1, SINHCAF, VHL

Column: Table_8.XLSX-Cell-type-specific-Unnamed_111
Genes (9): CASR, DAPP1, ELOVL6, GNL1, HTRA1, KCNS1, KLHL4, RIPOR1, SCN2B

Column: Table_8.XLSX-Cell-type-specific-Unnamed_112
Genes (9): ABLIM3, EML1, FAT4, GNL3L, IGDCC4, KCNT1, SST, TNFRSF19, XRCC3

Column: Table_8.XLSX-Cell-type-specific-Unnamed_113
Genes (9): CD80, EN2, FBN1, GOT2, IL33, KCNT2, MCAM, NRIP3, TRIM9

Column: Table_8.XLSX-Cell-type-specific-Unnamed_114
Genes (9): CYP7B1, ENDOD1, FBN2, GPR176, ISOC2, KIFC2, MAP7, NEUROD1, OLR1

Column: Table_8.XLSX-Cell-type-specific-Unnamed_115
Genes (9): CNTNAP4, ENOPH1, FGF10, GPR3, IVD, KLHDC8A, NINJ2, SERPINF1, SUOX

Column: Table_8.XLSX-Cell-type-specific-Unnamed_116
Genes (9): ENPP4, GFAP, GPR12, GRIA4, KCNG4, KLHL1, SLC13A5, TRIM36, VEGFD

Column: Table_8.XLSX-Cell-type-specific-Unnamed_117
Genes (9): ENPP6, FBXO32, FKBP5, GRIK1, KIFC1, KLHL40, PACSIN1, PAX6, WT1

Column: Table_8.XLSX-Cell-type-specific-Unnamed_118
Genes (9): BCL11B, EPB41L3, FNDC4, GRIK2, ID1, KRT12, L2HGDH, P4HA3, TLCD3A

Column: Table_8.XLSX-Cell-type-specific-Unnamed_119
Genes (8): ALDH1A1, EPN2, FOXO6, GAD1, GRB14, GRIP1, LGI4, NPTX1

Column: Table_8.XLSX-Cell-type-specific-Unnamed_120
Genes (9): ACSL6, ERBB3, FRAS1, GRPR, IL12RB1, LARS2, LGR4, PTX3, SEMA3A

Column: Table_8.XLSX-Cell-type-specific-Unnamed_121
Genes (9): COL20A1, ERF, GABBR1, HDAC6, LPCAT3, LPCAT4, MALT1, PPFIA2, SOAT1

Column: Table_8.XLSX-Cell-type-specific-Unnamed_122
Genes (9): ARMC6, ERMN, FOLH1, GABRA5, HDAC9, LRIG1, LRRK2, SLC8A1, TPPP

Column: Table_8.XLSX-Cell-type-specific-Unnamed_123
Genes (8): ERMP1, GAL3ST3, GPR22, LRP10, LSM11, MFGE8, OLFML2B, PARVB

Column: Table_8.XLSX-Cell-type-specific-Unnamed_124
Genes (8): COLEC11, CXCL5, FADS6, GALNT16, GRM3, HEXIM2, LRP4, RUNX1T1

Column: Table_8.XLSX-Cell-type-specific-Unnamed_125
Genes (9): CARMIL1, DDX51, FAH, GALNT3, GFRA2, HMGA1, LDLRAP1, LXN, MAPK11

Column: Table_8.XLSX-Cell-type-specific-Unnamed_126
Genes (9): EEIG1, GAREM1, HMGB3, JAM3, LRRC2, MAPK12, MCCC2, MMP14, PTPRK

Column: Table_8.XLSX-Cell-type-specific-Unnamed_127
Genes (9): ATP2B3, GH2, HMGCLL1, KLF15, LRRC8A, MAT2B, PABIR2, RASGEF1B, RUVBL1

Column: Table_8.XLSX-Cell-type-specific-Unnamed_128
Genes (8): AJM1, ATPSCKMT, DMP1, HRH2, LSAMP, MCTP1, RSPO2, TMOD1

Column: Table_8.XLSX-Cell-type-specific-Unnamed_129
Genes (9): AAMP, ELOVL2, FAM222A, GNAQ, GNG8, HTR2C, LUZP2, MEDAG, RASGEF1A

Column: Table_8.XLSX-Cell-type-specific-Unnamed_130
Genes (9): EGR3, GPD2, HTR3A, LXN, MED24, MEF2C, NDP, TLCD3A, YPEL2

Column: Table_8.XLSX-Cell-type-specific-Unnamed_131
Genes (9): ASPH, CORO1A, CRYAB, GPR151, HTR5A, MAPKAPK3, MGAT4C, SACK1D, VWA5A

Column: Table_8.XLSX-Cell-type-specific-Unnamed_132
Genes (8): CX3CL1, DUSP5, FBXO32, FXYD1, GPR161, IGLON5, INSC, MGST3

Column: Table_8.XLSX-Cell-type-specific-Unnamed_133
Genes (8): CRMP1, FBXO7, GLIS3, GPR25, IGSF10, LDAF1, MFAP3L, MYH3

Column: Table_8.XLSX-Cell-type-specific-Unnamed_134
Genes (9): FDPS, GPR39, IGSF3, MMGT1, MYL4, SCN1A, SLC30A10, SLC39A8, SNX6

Column: Table_8.XLSX-Cell-type-specific-Unnamed_135
Genes (9): AMOT, FBXO7, FEZ1, GPR45, IMPACT, MPV17L2, MYRIP, SLC16A3, SYNJ2

Column: Table_8.XLSX-Cell-type-specific-Unnamed_136
Genes (9): AOX1, CREM, FGD3, GPR63, HPCAL4, ISOC1, MUC1, NECAB3, UST

Column: Table_8.XLSX-Cell-type-specific-Unnamed_137
Genes (8): CBLN4, FHDC1, ITGA3, NADK2, NEGR1, SLC1A4, TAMALIN, WIPF1
